Source: Rummagene, which extracts columns of genes from supplementary tables. Genes are given as human symbols even where the study used another organism, and not in the table's order.

Genes (7): OPTN BNIP3 ITPR1 CDK5R1 UBQLN2 USP33 HERC1
Column: fnins-15-682247.nxml--Gene_symbol
Caption: module hub genes with strong correlation with pathological progression of AD screened by WGCNA (**Table 4**)  The expression of autophagy-related genes with significant differences in black moduleCDK5R1UBQLN2OPTNUSP33ITPR1HERC1BNIP3

Paper: PMC8242211
